Paper: PMC2744640
Gene lists read by software from the paper's tables and supplementary files (Rummagene). Names were converted to human gene symbols, whatever the organism studied; row order is not kept.

Column: v1.xml-Table_1-Table_1A_Properties_of_mtDNA-amn_nDNA-encoded_Complex_I_Subunits_and_complex_I_Assembly_Proteins
Genes (17): HP, MT-ND2, MT-ND3, MT-ND4, MT-ND4L, MT-ND5, MT-ND6, NDUFA8, NDUFS2, NDUFS3, NDUFS4, NDUFS5, NDUFS6, NDUFS7, NDUFS8, NDUFV2, NDUFV3
